Paper: PMC6154719
Gene lists read by software from the paper's tables and supplementary files (Rummagene). Names were converted to human gene symbols, whatever the organism studied; row order is not kept.

Column: molecules-22-00509.nxml--CYP
Caption: such a high inhibition was observed in other CYP activities. Data are presented in **Table 3**  Inhibition concentration (IC50) of sesquiterpenes CNER, TNER and FAR to CYP2A6, CYP2B6, CYP2C9, CYP2C19, CYP2D6, CYP2E1, and CYP3A4/5 in human liver microsomesCNERCYP2A6CYP2B6CYP2C9CYP2C19CYP2D6CYP2E1CYP3A4/5
Genes (6): CYP2E1, CYP2C9, CYP2D6, CYP2C19, CYP2B6, CYP2A6
